Source: Rummagene, which extracts columns of genes from supplementary tables. Genes are given as human symbols even where the study used another organism, and not in the table's order.

Genes (178): CITED2, UAP1, IKBKG, SMC4, SOX4, BLVRB, MTCL2, SMIM29, FASTK, EPS15L1, INTS15, TPX2, MTHFD1, FIS1, MBD6, TNPO3, ZNF274, HMMR, TSPAN4, LRFN3, SNX6, DVL3, HMGA1, RTL5, AQP3, DHPS, LPCAT3, MYL6B, EPB41L1, TM2D3, CUX1, CARS2, YPEL3, GDI1, ZNF703, ARHGEF2, SETD5, FADS2, TIPARP, ING3, SRRD, TOMM6, SUCO, TUBB6, LATS1, SLTM, NOL3, ZNF846, PAF1, NAXE, SCN1B, PRKCD, TNFAIP8, PPIF, IER5, HGSNAT, CCT7, CCNT1, CHMP2A, CAPZB, MSRB1, DNAJC14, BNC2, TTC39C, PTPN1, GYG2, OAZ2, RNF113A, FOXO3, RPL41, ATOH1, PTPRU, DPYSL2, SDF4, HECA, DSC2, MIEF2, SKIL, TERF2, CNOT6, H2AX, DGKZ, EFHD2, E2F1, BIRC2, LRIG1, H1-2, TRAM2, SNRPD3, MYO1C, ATP5MC1, PIEZO1, ZNF133, MYO1D, RFC1, RCL1, TFIP11, AGAP3, PTBP1, LMNB1, AMFR, NUCLEOLIN, HIF1A, NFKB1, RRP12, PLEKHA1, TRIB1, TACO1, SLC35E2B, KDM6A, PPP2R2C, SSH3, SACK1D, RNF34, GPI, SCAP, WWC3, KLF10, PPCS, CRACR2B, CLDND1, VAC14, MZT2A, MYO6, PPM1H, PYGB, CXCL12, AP1S3, ZBTB7B, C16orf95, SIDT1, ZNF746, NRIP1, DYNC1H1, USP12, SEPHS1, R3HCC1, CDPF1, DDAH1, PPP4R1, EZH2, POR, SACK1H, TBC1D7, SLC2A4RG, VAMP5, CTU1, PFDN1, RHOBTB3, HSPA8, PRELID3A, IRF2BP2, PTTG1IP, IRAK1, NSA2, MRPL21, NUDT1, NKAIN1, GPD2, CPSF1, TRIM67, FBL, STK32C, NSMCE3, ATOSA, NEO1, PWWP2B, ACTR1B, C1orf35, MED26, RNF145, FIP1L1, NCOA6, WEE1, EBP, TELO2, LRRC61, POLA1
Column: bcr3588-S11.xlsx-supp5-gene
Caption: identified in the LCC1/LCC2 cell line model (Figure 6 and Additional files 10 and **11**)  Additional file 11Is a table listing the genes exhibiting altered expression (upregulated and down regulated, absolute value >2-fold change) and concurrent inversely altered DNA methylation in the promoter region in both the TAM R versus MCF-7/S0.5 and the LCC2 versus LCC1 cell line models  Click here for file

Genes (139): BCL2, DLC1, CDKN2C, KAZN, NRIP1, WASF1, ADRA2A, NAV1, MCM5, ORC3, TGFB1, TTK, ADAMTS19, IGF1R, CXCL12, CRABP1, VEGFC, VEGFA, PABPC1L, CDV3, CDK2, C1orf226, IRX3, COPS9, MAPK3, TGFB3, ERBB2, ZNF385B, ANAPC5, YWHAG, NRCAM, DCPH1, ANAPC13, MCM2, PDZK1, SMPDL3B, ST8SIA4, YWHAH, HIP1, RAB31, STARD13, DLG5, CDC25B, NEIL2, CDC6, CD44, MAD1L1, TPBG, ISOC1, IKBKB, RXRA, CBX5, RHOBTB3, RALGDS, PMAIP1, FLNB, HPCAL1, BCL2L1, SMAD3, STC1, CCNA2, TIPARP, PTTG1, ORC1, RBX1, SUSD4, CADM1, SEMA4C, ELOVL2, SH3BGR, MAD2L1, AMIGO2, STAT1, CDC23, NFKB1, CHEK1, MCM7, PCNA, DOK7, SLC26A2, TOP1MT, PKIB, BUB1B, SFXN2, IRS1, GFRA1, IL20, CASP9, PIK3R3, E2F2, POLR1D, CUX1, E2F3, FOXO3, LRIG1, CISH, DDAH1, CDC45, MPPED2, GPER1, RBL2, SOX4, SMC1A, PGR, TMEM164, ANAPC7, SOX3, SKP2, NPY1R, SIAH2, LMNB1, TUBB6, MYBL1, CDC25A, AMFR, E2F1, IKBKG, CREBBP, RALB, TOP2A, CDC14A, SYT1, RNF167, WEE1, KLF10, SUSD3, LARGE1, IGSF1, DEPTOR, RBBP8, MAP2K1, TP53, TST, ZNF703, AREG, NAB2, LAMP2, CCNE2, PLK1
Column: bcr3588-S9.xlsx-Sheet1-Unnamed_1
Caption: of genes associated with cell cycle, cellular growth and proliferation, including FOS, LMNA, RUNX1, SLC**9**  Additional file 9Is a table listing the gene set enrichment analysis identifying over-represented pathways  Click here for file

Genes (51): CDC25A, BUB1B, PIK3R3, ERBB2, PLK1, PCNA, IKBKB, SKP2, CDC25B, TGFB1, IKBKG, MCM7, RBL2, YWHAG, NFKB1, TP53, MAD1L1, WEE1, MCM5, SMAD3, MAD2L1, CDC6, CDKN2C, MAPK3, CASP9, PTTG1, RALB, E2F1, ANAPC5, BCL2L1, CDC14A, TGFB3, ANAPC13, CDK2, CHEK1, CCNA2, CDC23, CCNE2, YWHAH, STAT1, CREBBP, SMC1A, ANAPC7, E2F3, E2F2, RALGDS, MAP2K1, RBX1, MCM2, VEGFC, TTK
Column: bcr3588-S9.xlsx-Sheet1-Unnamed_3

Genes (44): PPCS, TBC1D7, TSR3, ZMYND19, UGCG, PHKA1, BORCS6, BNC2, TPRN, ASB8, FOS, TRMO, SETD1B, ZNF354A, FAM91A1, VPS13C, CARNMT1, TNPO1, JMY, AGAP3, ANKRD9, MYO1D, DVL3, H2AX, IPO11, DDAH1, SNAPC3, HMMR, CD58, LPCAT3, PTTG1IP, PPM1H, GCH1, PTPRJ, PWWP2B, NSMCE3, KIF13A, PPP1R37, FAM120AOS, ZFP36L2, TOP1MT, NCKIPSD, CERS4, SUSD4
Column: bcr3588-S7.xlsx-sup3_sig-Gene_Name
Caption: to exhibit higher promoter CGI DNA methylation (twofold change) in TAMR cell lines versus MCF-**7**  Additional file 7Is a table listing the genes exhibiting lower expression (≤2-fold change) and concurrent higher DNA methylation (≤2-fold change in MMSDK data) in the promoter CGI region in TAM R cell lines versus MCF-7/S0.5  Click here for file

Genes (18): AKAP1, TIPIN, MATCAP1, XYLT2, SLC25A14, ABITRAM, ABHD15, HAUS8, SUZ12, TAF4, FAM89A, FADS1, DNER, KCTD11, EHD1, SLC2A4RG, GNAS, ING1
Column: bcr3588-S8.xlsx-sup4_sig-Gene_Name
Caption: have previously been reported to be associated with breast cancer pathogenesis. Another set of 1**8**  Additional file 8Is a table listing the genes exhibiting higher expression (>2-fold change) and concurrent lower DNA methylation (>2-fold change in MMSDK data) in the promoter CGI region in TAM R cell lines versus MCF-7/S0.5  Click here for file

Genes (1324): NDUFA8, STAT1, TEDC1, HSPB8, RNF34, LDLRAD3, DNTTIP2, GPAA1, CBR1, TTK, SELENOS, RPS12, SRXN1, SMC4, ABHD14A, SERPINA3, SSH3, TRMT112, TAF15, RBMS3, RCL1, AP1G2, DBNDD1, MRPL45, OCIAD2, SESN1, RPL23A, CRACR2B, HMGN3, BASP1, BRD4, DCAF15, PGBD3, ATOH1, AREL1, CLDN3, RPS20, BCAS1, CUEDC1, AGO2, CPSF7, PHF23, NUP93, DLGAP4, RNF185, SDF4, COPS5, SLTM, SLC37A3, CD55, AGAP3, TLE5, ATP5MC1, SPEN, SH3BGRL, ATP6V1A, RNF5, ARID4B, FEM1A, ETF1, DSC2, ZNF133, SLC25A33, ANXA2, VPS54, NT5C3A, YWHAH, KRTAP5-11, ACTA1, SNX13, VEGFC, CLIC3, WASF1, MPST, SIDT1, JUNB, SPG11, ANTKMT, SNU13, DRAP1, PCNX3, ADPRHL1, CDR2, METTL17, PIK3R4, BCL2, RPL32, SH3BP5L, RIOK3, CAMTA2, RPUSD2, MRPL28, AMDHD2, TMEM205, GALNT12, RALGDS, PPDPF, UQCRH, RPS13, FEN1, GTF2H1, ECI1, LYSET, PTPRJ, DOC2A, KATNIP, CRYZ, TCEA2, SMIM13, PPP1R37, VAPB, TTC39C, IFI27L2, IRF2BP2, C6orf120, TRAPPC2L, RTF2, TUBB6, TRIB1, TOMM6, EPHB3, ABCC5, CST7, CRABP1, IDH1, LTBR, FAAP20, XRN1, CSRP1, BIRC3, RRAGC, SLC2A10, EIF4A2, TMEM44, NEDD1, SRSF5, HSPH1, PLXNA3, RALB, TOP1MT, WRNIP1, GORASP2, DCLRE1A, NFE2L2, TRUB2, CD58, EPS8L2, VPS9D1, ZNF697, NAXE, RPP40, MRFAP1L1, BRIX1, BCKDHA, PAAF1, LTV1, HSBP1L1, OTUD3, TSLIG2, ZDHHC12, UTP6, MYBL2, GLE1, FLYWCH2, ZNF524, MSRB1, TRAPPC6B, CIRSR, TARBP2, IPO11, TIMP3, NUBP1, NFXL1, NCAPD3, STK11, METTL23, ELOA, SIGLEC8, ZNF875, HGSNAT, FOXN2, TRIM59, TFIP11, DERA, IP6K2, SFXN3, TRAF3, ITFG1, SPG21, SLC43A2, CNN2, C11orf68, RABL6, NDUFB11, SLC39A11, BST2, B4GALT1, CCT7, MAD1L1, ITGAE, RNASEK, SLC39A4, JUP, AMFR, TRMO, MAFB, STPG4, SRSF6, SNRPA, EFHD2, GYS1, TMED2, ACOT4, WARS1, H3-5, EEIG2, MKNK2, ACBD3, PEX5L, PABPC1L, VPS13C, FADS2, ARAP1, PPP1R35, AGRN, PBLD, PRKACB, NUDT1, DCXR, GNPNAT1, SENP2, LIMA1, STX16, SLC10A3, MED1, AQP3, GPD2, PRMT5, PRKCI, PEBP1, TMX3, GOLM1, KATNA1, HDGFL2, TEAD4, PPFIA1, LYPD3, SCPEP1, MARCKS, PRRT1, JMJD4, EIF1, NPDC1, TAPBP, RIPK1, SLC25A30, PRODH, SELL, GNAI2, AP2B1, MYL6B, COPS9, NARS1, ZNF408, AHSA1, RARS1, SLC2A9, UNC93B1, BORCS6, APEH, TUBA1C, ACCSL, ARL6IP4, LAMTOR1, CREBBP, TNFAIP8, ZNF653, BANF1, DHRS2, ZNF703, TASL, DCAF10, SLC35F6, NOSIP, PLEC, ESF1, FAM86B2, SMIM14, KLF16, RAD23B, MMP15, MRPL41, ASB1, HSPA12A, DOK7, ABCA4, TTC23, SH3D19, BLVRB, ACAD11, ZNF410, SMARCE1, CXXC5, FJX1, PREP, ATP5F1B, UQCC5, TLCD1, ZSCAN25, CHLSN, CRAMP1, ARL4D, MBD6, MRPL49, TBC1D13, MCCC1, CXCR4, EDEM1, ORMDL3, CLNS1A, PPP4R1, NEO1, TUFT1, ANTXR1, KCTD9, JADE3, GYG2, SACK1H, SDF2, CDC42EP4, DYRK1B, DDX24, TSHB, CTSO, TBC1D20, HIF1A, ZBTB4, PRRC2B, ZMYND8, OAZ2, BICRA, TBL3, GPS2, SEC24C, RPS19, FKBP3, PDGFA, TMEM238, HAGH, PDLIM7, TOX4, CSNK1G1, CUX1, EPS15L1, KRT80, ARHGEF11, SRRD, ATL3, MYO6, AKR1C1, PAPSS1, ZNF212, VPS16, RGS3, RPLP2, IDE, DNMT1, EMC8, RAB1A, MAP3K11, IDNK, POLR1A, TGDS, ARF4, LYPLA1, ECH1, BACE1, LRRC26, ICMT, RPL18A, TSC22D4, NOP58, SLC35G2, HADHA, NFKBIL1, TNFRSF10B, ARVCF, SNTB2, RCOR1, CITED4, KBTBD4, DDX21, GLRX2, DENND4C, XAB2, PLCD3, NOL11, BIRC6, GASK1B, CIAO3, PAK4, PLEKHG4, PEPD, CPTP, LCMT2, TMEM263, NDUFS7, MPG, HNRNPK, PPIL1, FOXK2, VAC14, CCSER2, DNAAF10, B9D1, TIPRL, SCD, PRDM4, C1orf35, BCL9, WDR45, DYNC1H1, APOBEC3B, PIP4K2C, NTAN1, TRIM41, RAD23A, METRN, RBM45, SYNGR2, UBAP1L, TRAPPC5, TRAM2, HPCAL1, TCTA, WWC3, SNX15, CCDC125, TELO2, JPH3, PHAF1, E2F1, PLEKHG3, COPS7B, ANKRD9, VPS37C, CSRNP1, ANAPC13, RTP4, CD99, MEF2A, SAXO6, ZNF764, MSH2, CIAPIN1, BORCS8, ZNF829, ZBTB7A, MVP, TAF12, DAZAP1, CNST, ACSM3, OAT, ZSCAN31, FIS1, C5, OR1C1, MRRF, EIF4H, IKBKG, PFDN6, ACTR6, TAP1, ZBTB14, AP2M1, ARL8A, FOS, TXNRD1, MOCOS, ARHGEF2, CERS5, PPM1D, P2RY6, CASZ1, THBS1, IGFBP2, CHP1, GPR75-ASB3, CLK3, RBM5, BRD2, RAB35, A2ML1, ABCA12, PSMD13, MXD3, TPX2, CINP, MTCL2, WBP1, BRD3, SMARCD3, SYTL1, TMX1, LRRC47, TERF2, KLF4, ARRDC2, SLC39A10, DCAF12, DGKZ, ATP6AP1, UQCC2, PRELID3A, SFMBT2, BCL7B, WDR55, PTTG1, TBC1D7, ATG16L2, RNF123, WDR1, DNM1, VASN, JUND, TFE3, ARF5, OXR1, TMEM63C, CCDC86, TOR1B, NDUFB7, MDH2, STIP1, B3GALNT2, PIGU, CD44, VASP, SLC16A6, NDUFAF8, EPX, MRPL21, BCORL1, GPS1, ACTR1A, EPCIP, ZNF354A, MRPL33, ILK, CCNT1, LHX1, TSG101, SLC36A4, PDCD10, THOP1, ZNF587B, SLC25A44, YWHAG, NUP50, NAA60, TATDN2, RUVBL2, FASTK, TUBB3, CLPTM1, RNF26, TRIM14, PYGB, IGSF3, ENTR1, PPP6C, C6orf47, GLO1, AIDA, SOX4, ESR2, YIPF4, ABHD14B, PBX1, NUCLEOLIN, EFCAB11, CAMK2G, PARP12, COQ4, CHCHD5, TNS3, AGPAT2, OSTC, PRR5, WDR7, ORC1, CREB3L1, NDUFC2, DVL1, FBXW5, FAM120AOS, SLC25A23, ZNF322, CHPF, INPPL1, ABCG1, TRAPPC1, PALM, ENOPH1, ARL2BP, PRCP, NAA38, VAMP5, MKRN2, INPP5J, AMZ2, ECM2, EVL, B2M, VDR, DAD1, RBMX2, USP1, CAST, PIP5K1A, TMEM68, PITHD1, DNAJA3, RPS15, PSMB7, CPSF1, ITGA3, TINF2, CEP20, SNX6, MSH6, PSMB1, CDC73, BCL2L12, DMRTA1, WDR46, TGFB1, RNF167, PRRC2A, MUTYH, KNSTRN, ECD, CCDC83, HMG20A, ANAPC15, ZNF580, PNPLA6, HMMR, PRKCSH, PWWP2B, SMG5, ATOSA, TXNDC11, RFC1, PLPP2, GDF15, CCNQ, PEMT, MED26, ZDHHC7, ACADVL, NCOA3, MUL1, TRIR, LANCL1, DPYSL2, GCH1, DNAJC3, RAB22A, SSBP4, SSR4, RPL34, GOLGA2, RACK1, MTHFD2, UBALD1, GGH, PSMD2, ZNF493, LRFN3, CCAR2, PSMC3, PURA, ZNF846, MYO9B, CERS4, PSME2, GTF2E2, RND3, SLC7A5, PTPN1, FDX2, PPT1, E2F3, SRPRB, PPIP5K2, RNF145, MCRS1, SETDB1, CMPK2, WDR43, SKIL, NASP, REX1BD, FANCL, CDYL, CAPZA1, PAPOLA, AP2S1, AMOTL1, CTSD, SLC2A4RG, VPS4A, AKIRIN2, SPATA7, NSA2, SYNE2, STAT5B, NCKIPSD, ACTR1B, POLG2, AKR1A1, TMEM109, CDC45, GGCT, APH1A, RPL41, TIGD5, ZFPL1, RPS2, SF3B5, HMOX1, NAXD, ZNF282, PMS1, SLC16A14, TMEM161A, TOR2A, PXDN, GBA1, PIEZO1, RAB3D, PIR, PTEN, RUSF1, TMEM208, TP53, MRPL54, ATP2A3, CPNE1, HBEGF, MYO1C, IL1RAP, FBL, PEX11B, RPL26, GRIP1, NEURL4, ATG4A, TCEAL4, PACSIN3, DSG2, FAM171A2, SUV39H1, HLA-DMA, OS9, CYP4F22, EOLA2, HSPA8, PTPRU, ZNF366, EPOP, CHTF18, C16orf95, DOCK5, GTF2F2, MAU2, IMMT, SLC35A4, TPRA1, MRPL32, NNMT, SLX4, R3HCC1, TSPOAP1, EGLN1, NOL3, RRP12, CARMIL1, RHOBTB3, RBX1, UAP1, PSMD3, MLX, TIMCC, RNF146, FOXO3, MAPKAPK5, ZNF32, EHD4, G3BP2, MRPS10, SOCS4, CEP15, NDUFS3, FLNA, MED8, ATP6V0D1, SLC71A1, CSAD, USP12, CTU1, RFXANK, ZNF239, FAR1, SPPL2A, AFMID, KDM3A, GALNT6, NAV1, FAM193B, NICOL1, OSBPL8, TGS1, ARHGAP32, RRP9, SRRT, NFKB1, TIPARP, TPRN, PYGO2, ENO2, LACTB2, TIPE2, MLF2, TBC1D9, MSTO1, FTL, DHPS, KNTC1, LRIG1, DDX31, GPBP1L1, FIP1L1, KIF13A, PLEKHH3, PPM1H, SMC5, PITRM1, TM9SF4, PTBP1, USP7, ECE1, CLK4, HSD3B7, SCAP, GALNS, PEX14, WEE1, EZH2, NFIA, MYBBP1A, TSPO, REEP4, FAM53C, ACAD10, FHIP2B, LRATD2, IFT27, EIF4ENIF1, SAPCD2, TST, PPP2R3B, COA3, PFDN1, SPNS1, HAUS8, RCC2, LNPEP, ANO10, RDH11, NLRP8, ZNF106, ASH1L, NKAIN1, SSR2, ZNF768, ORC3, MZT2B, CRTC3, C9orf78, INTS15, YBX2, MED6, MARVELD2, U2AF1, SERP1, GAS1, CITED2, TXNL1, NAT10, IER5, COX8A, FRAT2, MTHFD1, RMP64, REPS2, COP1, OR4M2, DMPK, RABGGTA, OSGIN1, SLC6A9, H1-2, DECR1, TYW3, CHID1, PSD4, ROMO1, CD36, ATF5, PRPF3, PPP1R7, HSF1, PRKCD, TBC1D16, CUEDC2, CNOT6, MPHOSPH8, TMED10, ATF6, IER5L, CEP170, SNRNP70, DBI, NIF3L1, ARRDC1, TOPBP1, TRIM67, TAF11, AGTRAP, PPP1R8, ZNF706, BIVM, LRRC61, HINT3, PRKX, COG6, UPK3BL1, OR4K15, KCTD17, CASD1, MYO1D, CXorf38, THAP11, CCT8, FLOT2, DNM2, EBP, SERPINE1, C17orf58, PITPNA, MIF4GD, DTX3, POLQ, SOCS7, SMOX, DBNL, RWDD2B, PGGT1B, POLR1D, ZNF791, PSMA1, MCUR1, PAF1, SCN1B, RAPGEFL1, ISG15, TRAF7, IFT20, TMEM160, TRIM11, BRD7, AVL9, IRAK1, TMEM179B, GMIP, COQ2, PPP2R2C, OSMR, AP3D1, SACK1D, TM2D3, RPL26L1, TMEM259, GINS3, CAPZB, RPLP1, NBPF4, KRTCAP3, RPUSD3, NUDT14, B3GALT6, RC3H1, PPP1R9B, COMTD1, LGR4, OGFOD2, MPLKIP, CIAO2A, ARHGAP22, EEF1A2, AKT1S1, TACO1, ABHD17A, ATAD2, NSMCE3, CAPN10, THAP7, RTL5, CLDND1, ZSCAN21, ZGRF1, SAP30BP, TPRKB, SLC5A6, CLSTN1, CHD2, CARS1, MVK, SUCO, BLOC1S1, PLCH1, CDKN2C, ZNF274, TMEM35B, SETD1B, RPS6KA5, SLC35E2B, ZNF414, PSAP, SMIM7, SIRT6, SMARCC1, RPL3, PPCS, ALDH3B1, RAB32, NAB2, DHX15, ZNF746, LRRC24, TMEM134, FADS1, PSMA7, OGT, BIRC2, PAN2, SIK3, TMSB4X, KCTD21, ZBTB26, MIF, SOX13, TRAPPC2, TTC12, GSTO1, ATP2C1, RPS19BP1, RTN3, PELP1, MTOR, GMPPA, GUK1, MEPCE, EIPR1, AQR, HS6ST1, POLA2, ECI2, HMG20B, MFGE8, PTTG1IP, TASOR2, ST8SIA4, LATS1, MATK, COQ5, PRC1, TMEM64, ZXDB, TK1, STMN1, TPI1, ING3, ZNHIT3, INTS3, LPCAT3, SYTL2, R3HDM1, DVL3, YPEL3, RXRA, PCIF1, EPB41L1, MZT2A, CCDC92, SWI5, FAM91A1, KDM6A, FOCAD, DMWD, TULP3, COX5B, MMUT, DNAJC14, ING5, CRACD, RNF113A, RTRAF, ZPR1, STK32C, H2AX, ALKBH6, TRIQK, NEK5, PHAX, KPNA6, HERPUD2, TWF2, ZMYM4, HDGF, NXF2, SARS2, CILK1, COG4, PBXIP1, CALHM2, SETD1A, CASP3, AP1S3, DR1, ANOS1, TRMT1, MIEF2, KIAA2013, SIRT7, ZBTB7B, RPL39, NRIP1, POLD3, PDCD5, PREB, SPTLC2, PRRT3, ARL6IP6, AHNAK2, PARL, FADD, DLG5, CHMP4A, RFC5, PHC3, MYG1, PDCD11, MSL1, PCDH1, BNC2, CD74, HMGA1, EXOC3, ANKRD26, PRR15, C6orf136, TBCK, ATXN7L3B, MRPL47, WDR18, SEMA4C, BAZ2A, RPA2, LAMP2, TFG, NPEPPS, MPHOSPH10, SLC35F5, G3BP1, IL20, IL13RA1, NCLN, NDUFS5, CHMP2A, SLC30A9, KCNH2, RAB26, ACSF2, SETD5, PPL, STXBP2, BOK, WAPL, SIGMAR1, TRAP1, LMNB1, BMF, P4HB, EHD3, DDAH1, HNRNPA1, PLEKHA1, HDAC3, NPTN, SDCBP, FASN, IARS2, TAF7, DYNC2LI1, NFIX, SDSL, CCT3, LAMA5, STK4, PPIF, DEFA1B, GOLGA4, TMA7, CAPN15, EPHX1, ANKRD27, TSTD1, ZFP36L2, VNN2, NCOA5, NCOA6, GPI, AHCYL1, BATF, RAP1A, UFC1, TNRC6A, SLC35B1, MCL1, PIGO, NDFIP1, UROS, KLF10, RPL38, HSPA1B, CXCL12, ZNF205, SAP30, FBXL12, GALNT10, ZMYND19, CAPN13, ZSWIM7, CREBL2, STK36, C1orf159, POLA1, NDUFB8, INTS1, ATP5MF, DPM3, CHD4, F12, POR, TSPAN4, PDIA6, ATXN2L, MARK2, RPL30, CARS2, THRAP3, EML2, SNRPD3, CC2D1A, DCPH1, SUCLG2, SMIM29, C1QBP, COMMD5, CDC25B, SEPHS1, ABCB9, ARHGAP4, RBBP6, SND1, GRPR, ATRIP, HOXC11, B4GALT5, ACTR2, GDI1, OSBPL7, MIX23, SPTSSB, C12orf57, FURIN, CLIC1, MAPK3, MICAL3, HECA, SIVA1, RRP7A, AK4, LPAR2, H3-3A, TNPO3, KIF20A, FDPS, EIF2B4, OGDH, CDPF1, CDC42SE2, CCNE2, COTL1, JRK, TXNIP, IFRD2, ACY1, ALAD, TDRD7
Column: bcr3588-S10.xlsx-sup5ab-Gene_name
Caption: were also identified in the LCC1/LCC2 cell line model (Figure 6 and Additional files **10**)  Additional file 10Is a table listing the genes exhibiting altered expression (upregulated or down regulated, absolute value >2-fold change) in both the TAM R versus MCF-7/S0.5 and the LCC2 versus LCC1 cell line models  Click here for file

Genes (1489): CEP20, SPPL2A, AP2M1, NSMCE1, PRODH, TRAM2, UCKL1, WDR75, FOXK2, RPS18, H2AX, FJX1, C6orf136, FHL3, OGFOD2, TIPRL, ZNF385B, GPT2, HYAL2, IL20, IRF2BP2, STPG4, AKIRIN2, CIRSR, SNAPC3, ATP6V0D1, SYTL1, IL1RAP, DEPTOR, ANKRD28, BFSP2, U2AF1, FHIP2B, RABGGTA, CUX1, ATP5MF, MED1, CCNQ, TRPC1, HIF1A, ZNF205, RPLP1, TLE5, SOCS4, DPM3, RBM5, NCLN, PRKCSH, CAPZA1, DHPS, TOX4, CERS5, P4HB, DVL3, OSTC, PLEKHA4, SLC35F5, PPIP5K2, TCTA, XRN1, DCLRE1A, TRAP1, PITPNA, VPS37C, STAT1, KPNA6, SETD1A, C12orf57, SACK1H, TINF2, NSA2, PDZK1, CCL5, ATP6V1A, FOS, MSH6, RIPK1, RNF5, DR1, FDPS, HMG20B, CHAC1, KNSTRN, MCOLN2, NCAPD3, CHLSN, CRTC3, RFC5, RAB22A, ZBTB7B, RAB3D, TNS3, PDGFA, RNF6, RPL3, STK36, PPP6C, ARID4B, PKIB, NPEPPS, NEDD1, SLC25A23, ARHGAP4, TOR1B, SIAH2, AQP3, BSPRY, CNOT6, VPS4A, ELOVL2, PDLIM7, PRR23C, HSPBP1, CSK, DSG2, ACY1, NOPCHAP1, MPPED2, RNF214, DNM2, PSME2, ZXDB, CITED2, XAB2, ARTN, PRPH, AKR1A1, CISH, RUNX1, SCMH1, GBA1, VAMP1, MMP15, NPY1R, GALNT2, PDIA6, PIM1, DTX3, TMEM165, TNPO3, GDI1, TMEM177, SDF2, MTHFD2, FBL, ACAD10, EDEM1, SLC22A4, TMEM51, RNF167, MYBBP1A, DLGAP4, PPP5C, LYPLA1, ANTXR1, FKBP3, CD44, WEE1, ERC1, PARL, EZH2, PXDN, GPR75-ASB3, S100PBP, NPAS1, KRT17, USP19, CDC42SE2, ZSCAN21, SARS2, PPL, BCORL1, RPS19BP1, CPNE1, BLOC1S1, BEGAIN, COL12A1, MCM2, EPB41L1, STK25, HPS6, DCUN1D4, PEX11B, HECA, CSRP1, ANKRD1, ATF5, BOK, SNAPC4, CIART, RHD, FLNA, KDM3A, TRIR, HMOX1, DIMT1, ZNF322, GPC4, PCDHA6, ASH1L, HNRNPK, CD99, ATG16L2, UBE2D1, CCSER2, LTBR, ECI1, PSMA6, ING3, ATP6V0A1, ZNF251, BAZ2A, NCKIPSD, ZNF791, TUBB6, SEMA3B, RAD23B, BCKDHA, KLHDC4, SNX15, RPS13, PREB, RNF34, IRAK1, ZFP36L2, RAPGEFL1, TULP3, ZNF32, FLYWCH2, KCTD21, ZNF496, SMAD3, SSR2, RCL1, TRIM27, PRKCD, TYSND1, AMIGO2, ABCG1, SERP1, G3BP1, MYG1, NUCLEOLIN, CLSTN1, CDC42EP4, MAD1L1, CHD4, SOX13, ANXA1, PSMB7, ILK, PBXIP1, CD74, STMN3, TPI1, CRBN, TSG101, B3GNT9, ZNF212, DNAJC14, ANO10, ZMYND19, KATNA1, EIF2B4, ABHD14A, SPG11, CYP4F22, SAP30BP, RNF113A, LRRC24, SELENOS, TMEM64, HGS, WARS1, STMN1, LACTB2, DDX21, FAM91A1, RPS2, AP1G2, OSMR, FOXO4, MTHFD1, PBX1, TFG, LARP6, CD109, DLST, LPAR2, GPS1, GPI, PLXND1, FLOT2, TNRC6A, TXNDC11, NUP93, MRPL32, FAM53C, COG4, PHF23, CRYZ, CAPN15, DLL1, ECD, EPHB3, RETREG2, NOSIP, CRABP1, SIRT6, BIRC2, CASD1, CRACR2B, RRP12, TPRA1, LPCAT3, RASGRP1, NAT10, FDX2, IKBKG, COP1, SFXN2, REEP4, PGM1, PIP5K1A, METTL17, LRFN3, LCMT2, TRAPPC2, HMG20A, GOLGA4, INPP5J, PSAP, RPP25L, LHX1, GID4, OAZ2, E2F1, DHRS2, MBP, MAN1A1, PIGO, SETDB1, SYTL5, HSPA1B, THBS1, AGBL5, RNF26, CHD2, HDAC3, MYO9B, CCT7, ZMYM4, CNN2, SNX6, SMAP1, ADRA2A, TMEM68, CAMTA2, RNF145, GNPNAT1, TAF7, MAP4, CIAO2A, ANTKMT, NEURL4, LMNA, FAM193B, DHX15, GDF15, MBTPS1, NDUFA8, DENND4C, CSF1, NIF3L1, KLF16, YPEL3, EEF1B2, MIX23, NCOA6, ETF1, PPDPF, CKB, KDM6A, IFI44, TWF2, NPDC1, RPS4X, NOL3, BCL7B, JUNB, IARS2, TIPARP, PRPF3, ZNF746, AP2B1, DCTN1, PLEC, SMC5, ACADVL, CDC45, KCNK2, PPP1R7, TRMT1, MTMR10, SLC27A5, SLC27A2, MAP3K11, RCOR1, PPFIA1, CRY2, RAP1A, EBP, NICOL1, ATL3, DSC2, AGO2, MEF2A, TASOR2, DECR1, RWDD2B, AMFR, CUEDC2, NFKBIL1, SCO2, NOP58, ACTR1B, SMOX, TAF11, PABPC1L, HINT3, DAZAP1, RALGPS2, SLC71A1, AP3D1, F12, FAM171A2, TMEM238, OR4K15, RRP9, AQR, MRPL21, SDSL, MBD6, BLVRB, IMMT, CLK4, ESF1, WWC3, WDR7, TPRKB, OAT, COG6, ABCC5, UFC1, PWWP2B, EVL, EHD2, TNFRSF10B, RAB31, MRPL49, PTPRJ, LEPROTL1, GMIP, UQCC5, PPM1G, ARHGEF2, NFIA, CUTC, CMIP, IL6R, TGDS, MYO6, TYW3, RBBP6, TPRN, TCFL5, MRPL47, TSLIG1, SYNE2, OS9, PIP4K2C, ZSCAN25, ATXN1, RPUSD2, PSMB1, PTEN, WDSUB1, NNMT, CDV3, OAS1, SIGLEC8, DTX3L, AMZ2, UNC93B1, PSMC3, ERRFI1, TMX3, FAAP20, CXorf38, ACTR2, CD36, ARVCF, DGKZ, DBNDD1, DYNLL2, PPM1K, UQCRH, PPIL1, BRD4, MIF4GD, EIPR1, DAAM1, ZNF740, ZNF358, UBALD1, RPP40, ANAPC15, FBXO30, CXCL12, SLC7A5, RPL38, DERA, PSMB8, RNF123, BICDL2, CHMP4A, POMT2, SLC26A2, CAPZB, C1QBP, GLS, RAB12, CPSF7, TMEM229A, MRPL33, AGAP3, PPP2R2C, TSC22D4, PRRC2B, G3BP2, MSTO1, HOOK3, CAPN10, FZD6, TOP1MT, ZBED3, SAPCD2, TAP1, GPBP1L1, HDAC11, PRDM4, TEDC1, BCL2L12, CHCHD5, MICAL3, RPL41, PKIG, RARS1, TSTD1, TMED2, MRTFA, CADM1, PPM1D, ZPR1, OCIAD2, FOXO3, SAP30, MTCL2, MCUR1, TERF2, ITGA3, PRKAG2, SPSB1, TSLIG2, DUT, PPP1R35, CLPTM1, YRDC, GTF2E2, THAP7, ZNRF1, TFIP11, MKRN1, MYO1D, MED25, SUCO, CREBL2, CA14, TRAPPC6B, CCAR2, ARRDC2, CLIC3, CTSD, METTL5, RDH11, COL16A1, LGR4, FLT4, VDR, NDUFS5, PGGT1B, CCT3, THAP11, CARNMT1, BRD7, POLA1, ZBTB14, HSPA12A, RHOU, THAP8, METRN, TM9SF4, SCO1, HOXC11, MRPS10, PIK3R4, HSPA8, MPHOSPH8, NDUFS7, NCOA3, WDR43, SKIL, NOL11, RALGDS, CMTM3, RPL39, TSPO, STIP1, STC2, ITFG1, ATOSA, KLF13, ASB1, ANAPC13, LAMA5, RPL32, RPA2, TRIM41, PEX14, TMEM109, ANKZF1, IRS1, TUBB3, TMEM160, ZNF764, FBXW5, RUSF1, PMAIP1, SIL1, MRFAP1L1, SH3BP5L, LRIG1, GALNS, CIAO3, PALM, NKAIN1, SSR4, MLF2, USP7, ANO1, PHC1, H3-3A, TMEM208, ASB8, KCTD6, CSNK1G1, KDM7A, PLEKHA1, TMTC1, APOE, GALNT10, EGLN2, CABLES1, CACNA1D, MMP17, TTC39C, GTF2H1, KCTD17, DYNC2LI1, PARP12, ACAD11, POLD3, IK, LAMTOR5, RSAD1, RPL18A, ZNF354A, PRR5, ZNF366, CYB5D2, SMIM7, THYN1, TMEM134, PPCS, MARK2, GCH1, HDGF, TRIB1, TELO2, APH1A, COX5B, CFAP263, RIOK3, ZNF875, TDRD7, PYGB, SDCBP, NUDT14, LMO1, PDCD10, NASP, STRN4, YWHAG, ILF2, MEPCE, HEG1, MFSD12, CSNK2A2, ABHD14B, SLC33A1, ANKRD27, IRF7, DCAF10, SMIM29, TMEM25, TRIM14, SLC5A6, CITED4, ZNF274, CERK, EEF1A2, MRPL23, PIEZO1, DDX31, AREG, CLIC1, ZNF74, NEK5, RAB1A, C19orf81, VPS72, MIPEP, SRRD, B4GALT5, ZNF213, PARP10, SGCG, AP2S1, SOX3, CCN5, C1QTNF6, HINT1, IDH1, RREB1, NDUFB8, CLDND1, SH3BGRL, ATP9B, PPP2R3B, KLHDC7B, NFIX, UTP18, CCNJL, JRK, TBC1D13, GUK1, MZT2B, ARF5, DCPH1, PRC1, SIRT7, DBI, RNF185, ROMO1, MPST, RPL34, MUTYH, MAP1B, TMEM259, ANAPC16, NAXE, HSF4, SEPHS1, SOX4, SH3D19, PAAF1, KAT6A, BLOC1S3, AHSA1, PKP4, COMMD5, ZBTB35, PSMA7, ACCSL, UAP1L1, SLC10A3, GFRA1, MRTO4, SPG21, APEH, PPIF, PTTG1IP, MYL6B, ARL2BP, USP33, API5, PNPLA6, ARL6IP4, A4GALT, KLF4, FLNB, FOXN2, NOL8, ZNF410, CLDN3, SYT1, HERC5, RETREG3, MKNK2, NEIL2, NAB2, EIF4A2, MLX, B3GALT6, TST, INTS1, PTGS1, NAXD, CILK1, PCNX3, CTSZ, PSIP1, ACTA1, DNAJC15, PDCD5, RPS20, PRKX, CPTP, NOL7, ARF4, KCNH2, AGTRAP, PTBP1, VPS16, C1orf115, CMPK2, MAX, COQ2, SRXN1, NUBP1, ATXN7L3B, COPS5, PRCP, REPS2, ATG4B, RXRA, ENTR1, SETD1B, SNRPA, APOBEC3B, OTUD5, CDPF1, IGSF1, PSMD13, CACTIN, HEXA, ZBTB4, DOK7, EIF1, SEC24C, TMEM101, LATS1, MMP24, C1R, PTCRA, SMIM14, NPTN, EBAG9, CCNI, MAN2A2, DNTTIP2, INPPL1, B2M, CARS1, JUP, GRIP1, USP12, ZNF524, AK4, POLR1A, SMARCE1, NAGLU, CEP95, MCRS1, B3GALNT2, RACK1, BRD2, FRAT2, PPP1R15A, FSTL3, TRMT112, EXOSC5, SERPINE1, SOCS7, EFHD2, ZDHHC7, ANXA2, TSPAN4, CHP1, IKBKB, VAC14, SLC37A3, PARS2, PFDN6, VNN2, XPNPEP3, GSTO1, METTL23, RPL26, GASK1B, TRAPPC2L, DMWD, GMEB2, ZBTB1, RCC2, AGPAT2, HSPB8, SEMA4C, PEMT, TBC1D20, CASP3, PURA, FTL, RNF19B, PPP1R9B, ENOPH1, FOCAD, PLEKHG3, NDUFB7, DCAF12, THOP1, PPT1, COPS9, UQCRFS1, ARFGEF1, GPD2, WDR18, FKBP11, OSBPL8, TRAF3, FHL2, UNC5B, LRFN4, IGSF3, NARS1, BRD3, BBC3, IP6K2, ZNF106, ARID2, TMED10, ATF7IP, TMEM263, MPG, SSH3, SNU13, REX1BD, DDAH1, EHD4, RABL6, CDC73, SPTLC2, OXR1, ECE1, TBC1D7, TOR2A, ZNF703, SMARCC1, FKTN, CIAPIN1, ZSCAN31, TMEM179B, TFE3, MSH2, AIDA, TGS1, MIF, SNRNP70, PSMA1, SLC35F6, SPNS1, AHNAK2, CARD19, TPBG, RFXANK, CACNA1H, RC3H1, IKBIP, GK, MRPL34, RHOBTB3, PRKACB, IER5L, POLL, KLF10, MAP4K5, NFXL1, EMC8, NDUFB11, BIVM, R3HDM1, LTV1, RNASEK, PHAF1, PSMD2, CREBBP, EGLN1, CD58, SRSF5, FAR1, NTAN1, WDR45, DNAAF4, RBBP8, MRRF, SLC39A4, YIPF4, ENO2, TCEA2, EOLA2, LIMA1, NCOR2, ZCCHC9, DNMT1, TEAD4, TBL3, ADSS1, GYG2, EEFSEC, FAM120AOS, SIK3, LAMP2, ZNF350, PPP1R37, CLGN, GMPPA, GUCY1A2, FURIN, PCSK6, ACBD3, KRTCAP3, WDR46, ADORA1, KIF13A, CTU1, ORC3, THRAP3, FAM120A, INHBB, HSPH1, TCEAL4, PRRC2A, NRCAM, SH3BGR, CASZ1, GPS2, TIMCC, BCL2L1, B9D1, ARL6IP6, PELP1, ECI2, HPCAL1, ANKRD9, AHCYL1, BICRA, TBC1D9, MTM1, NSMCE3, EIF4ENIF1, NXF2, DBP, PTTG1, BORCS8, SLC35B1, ZNF408, COQ4, MKRN2, PDCD11, TUBA1C, STK11, RAD23A, BNC2, UTP6, SLTM, BMF, KATNIP, SUSD4, SCAP, CC2D1A, BAIAP2L1, DNAJA3, MIEF2, SRRT, TMEM102, IFRD2, IDE, PLEKHH3, GGCT, MYBL1, RHOD, RPS12, DCTN2, ALDH3B1, SESN1, TAF1D, ZNF324, CDYL, NOC4L, TAPBP, HDGFL2, TRIQK, CARS2, MPHOSPH10, ZNF706, RAD50, ISG15, HS6ST1, SMG5, MAPKAPK5, TMSB4X, RTN3, HNRNPA1, ACSF2, H3-5, RPS19, FASTK, PYGO2, INTS3, CD55, SMIM13, RUVBL2, UAP1, IL13RA1, EPS8L2, HAGH, NCOA5, GTF2F2, TMEM35B, HMMR, SLC25A30, PHKA1, PITHD1, PIGU, GMDS, ANXA3, WDR1, TUFT1, MYO1C, RRAGC, NRIP1, SLC6A9, TMX1, CTNNAL1, PFDN1, AGRN, LRATD2, CAPN8, ATF6, TGFB1, DRAP1, DNM1, RAB32, VPS54, CUEDC1, TSR3, SRSF6, ARRDC1, ZNHIT3, MSI1, RPL26L1, UQCC2, EPS15L1, WBP1, VPS13C, SNX13, VCAN, POLG2, ZNF444, KBTBD4, DYM, STAT5B, SERPINA3, CDR2, RTF2, PAPOLG, CCNT1, HSBP1L1, TIPE2, HCFC1R1, IFI27, TMA7, TNFAIP8, EML2, TMEM164, SPTSSB, CEP170, RFC1, ZNF580, VEPH1, SPEN, TRAF7, POR, SYNCRIP, CALHM2, ANKRD13B, TLE3, PXDC1, TAF12, SETD5, NDUFS3, TIGD5, SDC3, RPL27, RAB35, TRUB2, PRKCI, AREL1, CCT8, YWHAH, SLC43A2, ZNF282, ZBTB26, KCTD9, E2F3, TRMT2B, OSGIN1, CLEC1A, SUSD3, VAT1, MED6, PAF1, KIAA2013, STRIP1, TATDN2, CEBPG, BST2, IPO11, NEO1, MRPL41, SF3B5, BACE1, GLRX2, TRPV3, LANCL1, RPL23A, KAZN, PEPD, DPYSL2, PPM1H, SIDT1, SFXN4, C9orf78, JMJD4, KRT80, SFXN3, SLC30A9, STK4, PACSIN3, SMARCD3, C1orf226, PREP, TM2D1, RDH13, FANCL, COX8A, VASP, CHMP2A, ZSWIM7, DYRK1B, AHCTF1, MAF1, SMC4, PAK4, SGSM2, VEGFA, FADD, GLE1, SLC35A4, HOXA11, TOPBP1, AJUBA, STK32C, MFGE8, HERPUD2, JUND, ATP5F1B, PEBP1, LMNB1, B4GALT1, RTRAF, EPS15, FMO3, ATAD2, RPUSD3, MSL1, CLNS1A, CERS4, CSRNP1, NACC2, TNPO1, CCDC86, AKR1C1, BCL9, VAPB, SLC39A11, WDR55, SPATA7, BORCS6, MOCOS, SIGMAR1, LAMB1, HMGA1, CDC25B, PTPRU, IGF1R, PPP4R1, HSPBAP1, SELENOT, TXNL1, WAPL, CEP68, INTS15, PHC3, SLC39A10, GATC, RPS6KA5, JMY, OTUD3, MATK, COL7A1, TARBP2, JADE3, NDFIP1, HADHA, ZNF768, WASF1, STX16, MVP, SND1, NTN1, NAA60, BIRC6, FBP2, SRPRB, RMP64, PITRM1, PAK1, CXXC5, FEM1A, PSME3IP1, SULF1, SSBP4, C6orf47, COTL1, EPHX1, TTK, PLXNA3, FIS1, NFKB1, POLR1D, C1orf159, SAP30L, HAPSTR1, TMEM44, SLC25A44, ARL8A, MAU2, ZNF48, TP53, MZT2A, FMNL2, TRMT61B, TRAPPC5, SUCLG2, NAV1, PMS1, TM2D3, SCN1B, HHEX, ABRAXAS1, RAB26, ACTR6, USP1, HSF1, KAT6B, SF3A1, SNTB2, ARAP1, ZFPL1, COPS4, EXOC3, RNF10, MRPL54, CAVIN1, ZNF133, HLA-DMA, NFE2L2, ZNF143, DVL1, UROS, TPX2, UGCG, ICMT, CLK3, HGSNAT, CAST, AMOTL1, IST1, ATXN2L, DLG5, PGR, MCL1, ZNF653, TRIM11, BCL2, BRIX1, PRRT3, MYBL2, CPSF1, EPOP, AMDHD2, RTP4, KCNK15, ACTR1A, WRNIP1, SOX9, STXBP2, TRMO, OGT, DLC1, OGDH, LDLRAD3, LAMTOR1, H1-2, NUP50, TAF15, ZMYND8, PAPOLA, RPL30, SNRPD3, MEGF8, OGFOD1, MXD3, MRPL28, PLCD3, ZNF581, PRELID3A, BATF, ARHGAP32, HSPB1, MRPL45, ABHD17A, TOMM6, WNT5B, IER5, DMPK, PLPP2, SRRM3, PCIF1, SCIN, ZFAND1, AKT1S1, RBX1, SACK1D, RPLP2, AVL9, ATP5MC1, AFMID, GPR107, ZNF587B, IFT20, MPLKIP, PRKCH, EIF4H, FNTA, SCD, MDH2, LRRC61
Column: bcr3588-S5.xlsx-supp2-Gene_Name
Caption: expressed genes that exhibited >2-fold altered expression common for all TAMR cell lines versus MCF-7/S0.**5**  Additional file 5Is a table listing the genes exhibiting lower expression (≤2-fold change) in TAMR cell lines versus MCF-7/S0.5. To avoid the influence of large variance in low-expressed genes, expression levels <10 tags have been binned to 10 tags  Click here for file

Paper: PMC4057522 (part 1 of 2)
